Source: Rummagene, which extracts columns of genes from supplementary tables. Genes are given as human symbols even where the study used another organism, and not in the table's order.

Genes (235): ABCB10, ABCC9, ACP7, ACTL8, ACTR3B, ADGRF4, ALOXE3, AP3B2, AQP3, AREG, ARHGAP22, ARHGEF16, ATF2, ATG10, BBS12, BCKDK, BEX1, BIRC3, C1orf226, C3AR1, CA8, CALCB, CARD11, CARMIL2, CASP2, CCDC121, CCNG2, CD180, CDH1, CDH4, CDK15, CDKN1C, CFI, CGN, CHI3L2, CLEC7A, CMPK2, COL14A1, CPNE7, CPOX, CPVL, CREB3L2, CRYGS, CYTH4, DAW1, DCLK1, DEPP1, DKK2, DMBT1, DNAI3, DYSF, EFHD2, EGR4, ELOVL4, EN2, ENC1, ENOX1, ERGIC2, F2R, FAM20A, FAM241A, FER1L6, FGD2, FMNL2, FNBP1L, FNDC3B, FOS, FOXA2, GABRR1, GLP2R, GLS, GOLT1A, GPAT3, GPR55, GRIK5, GSX2, HAS2, HCN1, HECA, HOXA3, HOXB9, HRCT1, HSD17B3, HSPB3, IFIT1, IFT70A, IL21R, IL24, INIP, INPP5A, INSC, IRAK2, IRX4, ISOC1, ITGB8, IZUMO1, KCNG1, KCTD16, KIAA1210, KIAA1755, KIF3B, KIF6, KITLG, KLHDC8A, KRT14, KRT15, KRT81, L1CAM, LCLAT1, LCP1, LHX5, LRBA, LRP12, LRRN1, MAF, MAP2K6, MARCO, MDGA1, MEGF10, MGLL, MITF, MOCS2, MYO7B, N4BP3, NEBL, NEGR1, NLRP10, NLRP3, NLRP5, NOS1, NOS1AP, NPFFR1, NRIP3, NTN4, NUAK2, OCRL, OSTM1, PCDHGA2, PDE4B, PGAP3, PHLDA1, PI15, PIH1D2, PITPNC1, PLP1, PRICKLE1, PRKCH, PRXL2C, PTCHD4, PTK2, RAB39B, RADIL, RAPGEF6, RASIP1, RASSF9, RBFOX1, REPS2, RGS16, RGS17, RGS7, RGS9, RHOJ, RNF11, RNF144B, RNF19A, SAMD14, SCEL, SCN5A, SEMA3C, SESN3, SETD7, SH3BGRL2, SH3GL3, SH3TC2, SHISA2, SLC25A15, SLC35F1, SLIT3, SMOC1, SNCB, SOX2, SOX4, SOX5, SOX6, SPATA31H1, SPNS2, SPX, SRGN, STMN2, STRN3, STX11, STX1B, SYN2, SYP, SYT13, SYTL5, TBC1D5, TCEA3, TCP11L2, TGM2, TGM4, THSD4, TMCO1, TMEM243, TMEM267, TMEM40, TMEM45B, TMPRSS2, TRAK2, TRAM1L1, TRIB2, TRIQK, TSC22D1, TSPAN2, TTC5, TTC7B, TTC9, TTC9B, TULP3, UNC80, UQCC6, USP43, USP6NL, VGF, VIP, VPS33A, WNT7A, YPEL1, ZDHHC20, ZNF112, ZNF285, ZNF404, ZNF608, ZNF808, ZSWIM4
Column: oncotarget-12-1072-s002.xlsx-Sheet1-Supplementary_Table_1_Genes_whose_expression_was_altered_upon_silencing_of_LAPAS1

Paper: PMC8169067
